Paper: PMC5773178
Source: Rummagene, which extracts columns of genes from supplementary tables. Genes are given as human symbols even where the study used another organism, and not in the table's order.

Column: elife-30224-supp6.xlsx-Supplementary_File_6-Supplementary_File_6
Caption: was altered mRNA expression of components of the extrinsic death pathway (Figure 2F and **Supplementary file 6**)  Differential gene expression values of apoptotic genes in H226 mesothelioma cells transduced with either the catalytically inactive C91A BAP1 mutant (C91A) or wild-type BAP1 (WT)
Genes (10): TNFRSF10A, TNFRSF10B, BIRC2, BIRC7, NAIP, BIRC6, BIRC3, XIAP, BIRC5, FADD
